Paper: PMC7067513
Gene lists read by software from the paper's tables and supplementary files (Rummagene). Names were converted to human gene symbols, whatever the organism studied; row order is not kept.

Column: v1.xml-Table_1-Gene_ID
Genes (6): ARPC1A, ORC1, PIK3CA, PIK3R1, RASA1, TP53
